Gene lists read by software from the paper's tables and supplementary files (Rummagene). Names were converted to human gene symbols, whatever the organism studied; row order is not kept.

Genes (276): A4GALT, ABTB3, ACTR3B, ADAMTSL1, ADCY5, ADGRL2, AGPAT2, AKAIN1, ALDH2, ALDOB, ALPK3, AMOT, ANKRD52, AP3M2, APOL1, ARC, ARHGAP4, ARRDC3, ASTN2, ATAD3A, ATG9A, ATP5F1E, ATP8A1, BCAT1, BCL2, BMPER, BTG2, BTN3A1, C1GALT1C1, CA11, CA8, CADM3, CADPS, CALM1, CAMK2D, CAMKK1, CAMKV, CAMSAP1, CASK, CAT, CCDC8, CD34, CDC42EP4, CDH18, CDIP1, CDK5R1, CDK5R2, CEBPD, CEL, CEMIP, CERS6, CHN1, CIAPIN1, CLEC14A, CNTNAP2, COL25A1, COL8A1, CORO2A, CPAMD8, CPNE6, CTNND2, CYB561, DCN, DHCR24, DHDDS, DHRS3, DIO2, DIP2B, DMRTA2, DNAJB2, DNAJC5, DNER, DOCK11, DUSP1, DUSP6, DYNC1I1, DYRK1B, EDIL3, EFHD2, EFL1, EFNA3, EGR1, EHD3, ELK3, EMB, EMC10, ERP29, FAM163A, FASN, FBXL16, FKBP5, FOS, FOSB, FRZB, FSTL5, GABARAPL1, GABRB3, GADD45B, GALNT13, GAP43, GAS1, GBE1, GBF1, GET3, GHRHR, GNLY, GOLGA3, GOLT1B, GOSR2, GPC1, HAP1, HCLS1, HDAC1, HES1, ID4, IER5L, IFI27L1, IGFBP5, IPO13, IQSEC3, IRF2BP1, ITGA6, JUN, KCNE4, KCNQ1, KCNQ2, KCNT2, KHDRBS2, KIAA0040, KIAA0319L, KIF1B, KIF1C, KIF5C, KLF2, KLF6, LARP4, LDLRAP1, LMNA, LRCH3, LRP12, LRRN1, MAD1L1, MAPRE2, MCC, MCTS1, MEF2C, MERTK, MFAP3L, MKNK2, MPP2, MXD4, NCAM1, NDN, NDUFB4, NEU4, NIM1K, NME9, NMNAT2, NOL4, NPTX2, NRXN3, NT5E, NWD1, ODF2, OGA, OGFRL1, OSBP2, OSBPL6, OTUD5, PAK3, PAM, PAPPA2, PCDH8, PDE4D, PDE7A, PDE8A, PEMT, PHACTR3, PI16, PIK3R1, PIK3R2, PIK3R3, PIM1, PKIB, PLXDC1, PLXNC1, PNP, POLR3A, PON3, PPM1H, PPP1R3F, PPP6R1, PREX1, PRKACA, PRXL2A, PSD3, PSMD8, PTP4A3, PTPDC1, PTPRN, RAB31, RAMP3, RANGAP1, RASSF6, RAVER1, RCN1, REPS2, RHOB, RIMS1, RORB, RPH3AL, RTL5, RTL8C, RXRG, SAP130, SCAF1, SCARB1, SCGN, SEC14L1, SEC23B, SEMA3C, SGSM1, SH3BGRL2, SH3GL2, SHC2, SLC25A42, SLC26A2, SLC2A3, SLC39A11, SLC4A3, SLC4A8, SLC8A1, SMAD9, SNX7, SOCS3, SPATA18, SREBF1, SSTR1, SSX2IP, ST3GAL6, ST6GAL1, STK39, STMN2, SULF1, SULF2, SUSD4, SYT4, SYTL1, TBC1D8B, TECPR1, TEF, TIMP4, TLE1, TMEM17, TMEM182, TMEM208, TP53BP2, TRAF2, TRPC3, TRPC4AP, TTC39C, UACA, UBA1, UBFD1, UBXN6, VWA5B1, WDR81, WNT5B, YBX3, ZBTB18, ZFP36, ZFX, ZMAT4, ZMYND8, ZNF185, ZNF521
Column: 12020_2022_3155_MOESM4_ESM.xlsx-Supplementary_Table_1-Supplementary_Table1_281_DEGs_were_identified_to_be_related_to_the_hyper-accessible_regions
Caption: to be related to the hyper- and hypo-accessible regions respectively (Fig. 3A, Supplementary Tables **1, 2**)  Supplementary Tables

Genes (161): ACER3, ACKR3, ADAMTS1, ADCY5, ADGRL4, AGR2, ALS2CL, ANKS1B, APLP1, ARAP3, ARHGEF3, ASPNAT, ASTN2, ATG13, ATP2B4, ATP8A2, ATRNL1, C14orf132, C2CD2L, CA8, CAB39L, CACNG7, CALCB, CAV2, CAVIN2, CAVIN3, CCND1, CD248, CDH11, CDH18, CDH8, CHGA, CLDN3, CLEC14A, CLPB, COL8A1, COLEC11, CPZ, CSGALNACT1, DDHD1, DDX1, DMRTA2, DNASE1L3, DOCK2, DUSP6, DYNLRB2, EDIL3, EFEMP1, EFHD1, ELAPOR2, ELAVL2, EMB, EMC10, EPAS1, EPB41L1, EPHA10, ESR1, FABP3, FAM107A, FAM149A, FAM163A, FAM20C, FBP1, FLT4, FMNL2, FOXL2NB, FRMD4A, FSHB, GABRB3, GABRG1, GHRHR, GLB1L2, GNA14, GOLGA3, GREM2, GRIA4, GRIP1, GUSB, GYPC, HDAC9, HOMER1, ID1, IRF7, JCAD, KDR, KHDRBS2, KIF1A, KLHL32, LAMA2, LMO1, LTC4S, MAF, MAGEL2, MAP1B, MEF2C, MFAP3L, MRAP2, MRPL17, MT2A, MYO3B, NAF1, NDUFB4, NID1, NSG2, NXN, OGFRL1, ORAI2, OTOGL, PAPPA2, PDE2A, PDE4D, PDGFC, PHLDA3, PITX2, PKIA, PPP2R1A, PROS1, PRSS23, PTP4A3, PTPDC1, QPCT, RARG, REPS2, RHOD, RHOJ, SCFD2, SEMA3C, SEMA7A, SEPTIN10, SERINC2, SINHCAF, SLC10A4, SLC23A2, SMTN, SORD, SPSB4, ST3GAL4, STK26, STOM, STRA6, SULT1A1, SYT4, TACC1, TFPI, THBS1, TIMP3, TMEM45A, TMEM47, TOM1, TPD52L1, TSKU, UGT2A1, UNC13C, UNC13D, USP35, WSCD1, WWTR1, YAP1, ZCCHC12, ZNF185, ZNF331
Column: 12020_2022_3155_MOESM4_ESM.xlsx-Supplementary_Table_2-Supplementary_Table2_164_DEGs_were_identified_to_be_related_to_the_hypo-accessible_regions
Caption: to be related to the hyper- and hypo-accessible regions respectively (Fig. 3A, Supplementary Tables **1, 2**)  Supplementary Tables

Paper: PMC9584994
